Paper: PMC11108937
Source: Rummagene, which extracts columns of genes from supplementary tables. Genes are given as human symbols even where the study used another organism, and not in the table's order.

Column: 12094_2023_3363_MOESM1_ESM.xls-Supplementary_Table1-T_cell_proliferation-related_genes
Genes (33): DCLRE1B IFNL2 IL1RN MRPL51 IL12B GPD1 RAN CALML3 CRLF2 FOSB ADA NFYB CDK2 DBI AHCY ITM2A LTBR ATF6B BATF HOMER1 AKR1C4 MS4A3 CYP27A1 AHNAK CDK1 ZNF830 CXCL12 CLIC1 MRPL18 DUSP29 GPN3 SLC10A7 LIG3
